Source: Rummagene, which extracts columns of genes from supplementary tables. Genes are given as human symbols even where the study used another organism, and not in the table's order.

Genes (10): ARF1, ATF6, COPA, DDIT3, GBF1, GOLGA2, GORASP1, HSPA5, LMAN1, SEC13
Column: mmc1.docx-1-Gene

Paper: PMC13682011
